Paper: PMC7298166
Gene lists read by software from the paper's tables and supplementary files (Rummagene). Names were converted to human gene symbols, whatever the organism studied; row order is not kept.

Column: bsr-40-bsr20193860.nxml--Gene_symbol
Caption: glucagon (GCG), neurotensin (NTS), cystic fibrosis transmembrane conductance regulator (CFTR) and apolipoprotein B (APOB) (**Table 2**)  Hub genes in PPI networks of tumor versus normal groups and tumor versus liver metastases groupsF2GCGNTSCFTRAPOBALBFGGAHSGTFGC
Genes (10): NTS APOB F2 CFTR ALB FGG TF GC AHSG GCG
